Paper: PMC10654598
Gene lists read by software from the paper's tables and supplementary files (Rummagene). Names were converted to human gene symbols, whatever the organism studied; row order is not kept.

Column: mmc2.xlsx-Sheet1-Supplementary_Table_S1_List_of_shAHR_DOWN_and_shAHR_UP_genes_Related_to_Figure_1
Caption: lines, with an absolute fold change ≥1.5 and adj. p < 0.05 (Figure S1; **Table S1**)  Table S1. List of shAHR DOWN and shAHR UP genes, related to Figure 1List of the 135 genes commonly down-regulated and 125 commonly genes up-regulated by two independent shAHR constructs in Kelly and BE2C cells
Genes (133): TXNDC5 SOAT1 PSRC1 GINS1 ARHGEF28 ZNF488 ALDH4A1 POLA1 IGSF1 SMIM7 MAOA TOP2A MRPL57 GIPC1 ARL3 RTL8C PAG1 RCN3 CLSTN2 FBXW11 WDR77 RPA3 SMC1A VRK1 MRPL45 SBF1 IDH1 TMSB15A TTF2 GK LAMP5 SMC5 PSMD5 NLN CDK1 PABIR2 SLIT3 DFFA PER1 ADAMTS17 BAG3 CSRP2 ALDOC SCD LRRC8A IGF2 CAP1 SLC25A15 TMPO DMD SLC33A1 BARD1 UACA BCR EBP NGLY1 PRKCA PFKFB2 HAUS2 DTL FANCD2 CHORDC1 SAMHD1 CEND1 P4HB HSD17B7 ESPL1 CHEK2 POLD1 PFAS RFC3 RERG PTGES3 RTL1 POM121C WDHD1 COX14 SEPTIN11 ACTL8 XRCC4 PER3 MINAR1 DLK1 HBS1L RFC1 H2AZ1 RELL1 CDK2 AUNIP SDHAF3 HTATSF1 PLS1 NOCT NEFL MORC4 FSBP MAD2L1 RPRD1B GRIK3 SLF2 ALMS1 SPAG5 CEP70 VPS11 MRE11 LGMN BCL2L12 CYB5B CTSV TH RPIA NABP2 SP4 EAF2 NCAPG2 PPP1R16B KCTD10 POM121 CDCA5 CKAP5 SEPTIN9 CCDC117 CD9 KIAA0319 PSME3 SNX12 KIF20B RPA1 CUX1 TKT TBL1X TIFA LSM4

Column: mmc2.xlsx-Sheet1-Unnamed_2
Genes (109): DENND6B SOCS2 CBARP DCX SAMD4A CDKL5 TLE2 ZSCAN9 CPEB3 H3C6 CASKIN1 TSHZ3 CD200R1 NPW SATB2 IZUMO4 ARHGDIB H2BC21 TP53INP1 QRICH2 STXBP5 RGS11 GPR83 COL9A2 DOCK4 FBXO28 TM6SF2 SHISA7 STMN4 KIF5C SLC4A11 SYT9 AGRN H4C8 BCL2 DCLK2 BCL2L11 TSC22D1 CCDC40 RTL5 NPEPL1 TTC21A CHIC1 SERTM2 SSPN WNT10A ARSD KLHL17 NEURL2 H2BC5 THG1L TNFAIP2 NAT16 OPLAH GAL3ST4 CHD5 ADAM19 MICU3 EFNA2 PIERCE1 RAB40B FRZB PI15 HOOK2 SPOCK1 DUSP8 LRRTM2 PPM1H CTDSP1 FBLIM1 TRAF1 MIGA1 GPX7 CACNA1C S1PR2 H1-2 FUT4 TPRG1L ZSCAN26 GTF2IRD2B KLHL35 GPR137C C14orf39 PIGZ PLEKHH1 NAPSA VPS9D1 C2orf92 MACROD2 SCNN1D CARD14 SKIDA1 CACNA2D1 B4GALNT3 PPIL6 BCAN ABTB2 H2AC6 SESN3 NT5E C12orf57 CLBA1 ZMYND11 CYP27B1 PTPRR SNAP91 MYO15B HS3ST5 MB21D2
